Paper: PMC8532347
Source: Rummagene, which extracts columns of genes from supplementary tables. Genes are given as human symbols even where the study used another organism, and not in the table's order.

Column: 12870_2021_3271_MOESM5_ESM.xlsx-Table_S4-Unnamed_4
Caption: 37,317 SNPs and independent STRUCTURE imputations at a range of K-values from 1 to 1**4**  Additional file 5
Genes (5): KRT1, KRT4, ADM, KRT5, KRT3
